Source: Rummagene, which extracts columns of genes from supplementary tables. Genes are given as human symbols even where the study used another organism, and not in the table's order.

Genes (10): CDK2, CHEK1, CTNNB1, HIF3A, HMGB1, IL6, MAPK14, NME1, PYCARD, SERPINB5
Column: pone.0161922.s004.docx-0-Gene_ID
Caption: 5 differentially expressed proteins in Ta, T1, T2, T3, and T4, respectively (Fig 4, **S3**)  Proteins differentially expressed between tumor and non-tumor tissues in Ta stage.(DOCX)  Click here for additional data file

Genes (42): ADH1A, BAD, BAK1, CALB2, CCND1, CDC42, CDKN1B, CHEK1, CTNNB1, CX3CR1, DPYD, ENPP2, ERCC3, F13B, FOLH1, GLP1R, HDAC1, HES1, HIF3A, HMGB1, HSPA1A, IL1B, LGALS3, MAPK14, MAPK3, MDM2, MME, MSLN, NFKB1, NOTCH4, ODC1, PCNA, PRKCA, PRKCB, PSTPIP1, RB1, SELE, SERPINB5, SPDEF, STK11, WT1, XIAP
Column: pone.0161922.s003.docx-0-Gene_ID
Caption: based on the paired t-test and SAM analysis (t-test p<0.05 or SAM test q<5%, **S2 Table**)  Proteins differentially expressed between tumor and non-tumor tissues.(DOCX)  Click here for additional data file

Genes (16): ANXA1, CALB2, CCNB1, CHEK1, ERCC3, F13B, FOLH1, HSPA1A, LGALS3, MAPK14, MDM2, PCNA, PSTPIP1, SERPINB5, WT1, XIAP
Column: pone.0161922.s006.docx-0-Gene_ID
Caption: Proteins differentially expressed between tumor and non-tumor tissues in T2 stage.(DOCX)  Click here for additional data file

Genes (5): CTNNB1, FOLH1, MAPK14, MDM2, SERPINB5
Column: pone.0161922.s008.docx-0-Gene_ID
Caption: 5 differentially expressed proteins in Ta, T1, T2, T3, and T4, respectively (Fig 4, S3–**S7**)  Proteins differentially expressed between tumor and non-tumor tissues in T4 stage.(DOCX)  Click here for additional data file

Genes (17): ANXA1, CALB2, CHEK1, CTNNB1, DPYD, ERCC3, F13B, FOLH1, HMGB1, HRAS, HSPA1A, LGALS3, MAPK14, NOTCH4, NRP1, PCNA, SERPINB5
Column: pone.0161922.s005.docx-0-Gene_ID
Caption: Proteins differentially expressed between tumor and non-tumor tissues in T1 stage.(DOCX)  Click here for additional data file

Genes (9): CALB2, ERCC3, F13B, FOLH1, LGALS3, MAPK14, NFKB2, PCNA, SPDEF
Column: pone.0161922.s007.docx-0-Gene_ID
Caption: Proteins differentially expressed between tumor and non-tumor tissues in T3 stage.(DOCX)  Click here for additional data file

Paper: PMC5023150
